Source: Rummagene, which extracts columns of genes from supplementary tables. Genes are given as human symbols even where the study used another organism, and not in the table's order.

Genes (10): ACTR1A ALB DNASE1L1 ERLEC1 GDI2 HADHB OS9 SEL1L SYVN1 TLR3
Column: 41467_2025_67219_MOESM3_ESM.pdf-0-Protein; 41467_2025_67219_MOESM4_ESM.xlsx-Fig_1-Unnamed_2

Paper: PMC12804839
